Paper: PMC8075972
Gene lists read by software from the paper's tables and supplementary files (Rummagene). Names were converted to human gene symbols, whatever the organism studied; row order is not kept.

Column: 41388_2019_1148_MOESM1_ESM.docx-0-Gene_Name
Caption: Supplementary Information
Genes (42): FHL1, COX7A2, ACTA1, HNRNPL, IGF2BP1, PGAM1, RPS6, LDHAL6A, SSRP1, PRKDC, H2BC13, LYZ, H2BC21, SFPQ, H2AC1, RPL10A, MACROH2A1, RNH1, ACTA2, BPGM, PPP1CC, SIPA1, TPM1, PALM2AKAP2, LIG3, H3C8, LCN1, STUB1, EPPK1, ABCF1, NACA, LMNB2, HSPD1, HNRNPAB, TXN, SNRPF, ELAVL1, H2AZ2, RCC1, H3-3A, RBBP4, PGAM4

Column: 41388_2019_1148_MOESM1_ESM.docx-0-Gene_Name_1
Caption: Supplementary Information
Genes (39): TMEM131, PAICS, POLB, SVIL, RPA1, TOP1, SBNO2, CHD9, RPS24, LRRFIP2, IGF2BP3, RPL35A, ATXN10, KIAA0586, COPRS, XRCC1, PEX26, SNRPB, RPS10, MISP, U2AF1, RPL29, DRD3, MED24, PES1, RPL26L1, RPL9, MCM7, EFHC1, PKM, RAN, SSH2, TUBA1C, PACC1, TOP2A, PRSS1, MYBBP1A, GNB2, PCDH17
